Gene lists read by software from the paper's tables and supplementary files (Rummagene). Names were converted to human gene symbols, whatever the organism studied; row order is not kept.

Genes (97): ADCY10, ADD2, AGA, ALAS1, ARHGAP42, ARMC1, ASPNAT, ASXL1, ATP1A3, ATXN7L2, C1orf198, C2orf76, CAPZB, CCNB1, CCNL1, CMSS1, COL12A1, COPS6, CPEB2, CPEB3, CREBZF, CSNK1D, CTNND2, DAOA, DCBLD2, DDX42, DEFB114, DERL2, DNAAF10, ERCC1, ERO1A, EXO5, EXOSC5, FAM151B, FAM171A2, FOXK1, GMFB, GNE, GUCY1A1, GUK1, HEBP1, HUNK, IST1, KDELR3, KDM2B, KLF7, KLHL22, LDLRAD3, LIN54, LINGO2, LMNB2, LUZP2, LYRM2, MIB1, MTMR1, MYRIP, NCAM2, NR3C1, OTUD5, P2RY11, PALM2AKAP2, PEX1, PFKFB3, PFKP, PGM5, PIP5KL1, PPP1R15B, PRDM2, PSMD3, PTPRM, RAD21L1, RASA3, RBMXL1, RNF125, RNF8, RXRA, SLC32A1, SLTM, SNTA1, SORBS3, SOX11, SOX4, SPOCK1, SRRM3, SRSF6, TMEM132D, TMEM201, TRIM37, TRPS1, TSPYL2, UBE2G1, UBE2G2, USP22, USP39, UTRN, WSCD1, ZFP36L2
Column: NIHMS2092639-supplement-4.xlsx-Sheet1-geneSymbol

Genes (241): AHCTF1, ALYREF, APOBEC3B, APOBEC3C, ARG1, ARHGAP12, BCKDK, BMS1, BOP1, BRIX1, C11orf98, C12orf42, C1orf35, CBX3, CBX5, CCDC137, CCDC59, CCDC86, CCT7, CFL1, CHEK1, CHLSN, CHTOP, DCAF13, DDX1, DDX10, DDX17, DDX18, DDX21, DDX27, DDX31, DDX5, DDX54, DDX56, DHX15, DHX9, DKC1, DNAJC13, DNTTIP2, EBNA1BP2, EEF2, EIF1AD, EIF2S1, EIF4A3, EIF6, ERH, FAU, FBL, FBLL1, FBXW10, FCF1, FTSJ3, FYTTD1, GAR1, GNL2, GNL3, GPATCH4, GTPBP4, HNRNPA0, HNRNPA3, HNRNPC, HNRNPD, HNRNPF, HNRNPH1, HNRNPH3, HNRNPK, HNRNPL, HNRNPR, HNRNPU, HNRNPUL1, HNRNPUL2, HP1BP3, HSP90AA1, HSP90AB1, ILF2, ILF3, IMP4, IVD, KIF1B, KNOP1, KRI1, KRR1, LARP7, LBR, LGALS1, LLPH, LMNA, LRRC53, LYAR, MAGEB2, MAGOHB, MAK16, MAP4, MKI67, MND1, MOV10, MRTO4, MYBBP1A, NAT10, NHP2, NIFK, NIP7, NLE1, NMNAT1, NOC3L, NOL10, NOL11, NOL12, NOL6, NOL7, NOP16, NOP2, NOP53, NOP56, NOP58, NPM1, NPM3, NSA2, NUCLEOLIN, NUMA1, PABPC4, PABPN1, PAK1IP1, PARP1, PDCD11, PDIA6, PES1, PFN1, PGAM5, PHIP, PLEC, POP1, PPAN, PRPF8, PTBP1, PTPN13, PTPRF, PUM3, PWP1, PWP2, RAB1B, RACGAP1, RACK1, RALY, RAN, RBM12B, RBM14, RBM22, RBM28, RBM34, RBMX, RBMXL1, RCC2, RCL1, REXO4, RIOX1, RPF1, RPF2, RRP1, RRP15, RRP1B, RRP9, RRS1, RSL1D1, RTCB, S100A9, SAFB, SAFB2, SDAD1, SERBP1, SERPINE2, SIN3A, SLTM, SNRNP40, SNRNP70, SNRPD1, SNRPD2, SNRPD3, SNRPE, SNRPF, SNU13, SON, SRCAP, SRSF1, SRSF10, SRSF3, SRSF5, SRSF6, SRSF7, SRSF9, SSB, STAU1, STAU2, STRBP, SUMO1, SUPT16H, SURF6, TBL3, TCTN3, TENT4B, TMF1, TNIP2, TOP1, TOP2A, TOP2B, TRA2A, TRA2B, TRIM11, TRIM55, TRIM56, TTF1, USP36, USP42, UTP11, UTP14A, UTP15, UTP18, UTP23, UTP3, UTP4, VIM, WDR12, WDR3, WDR36, WDR43, WDR46, WDR74, WDR75, WRN, XRCC6, YBX1, YBX3, YWHAE, ZCCHC7, ZFR, ZNF22, ZNF280C, ZNF326, ZNF512, ZNF800, ZP2
Column: NIHMS2092639-supplement-5.xlsx-All-Gene_names

Genes (241): AHCTF1, ALYREF, APOBEC3B, APOBEC3C, ARG1, ARHGAP12, BCKDK, BMS1, BOP1, BRIX1, C11orf98, C12orf42, C1orf35, CBX3, CBX5, CCDC137, CCDC59, CCDC86, CCT7, CFL1, CHEK1, CHLSN, CHTOP, CTCF, DCAF13, DDX1, DDX10, DDX17, DDX18, DDX21, DDX27, DDX31, DDX5, DDX54, DDX56, DHX15, DHX9, DKC1, DNAJC13, DNTTIP2, EBNA1BP2, EEF2, EIF1AD, EIF2S1, EIF4A3, EIF6, ERH, FAU, FBL, FBLL1, FBXW10, FCF1, FTSJ3, FYTTD1, GAR1, GNL2, GNL3, GPATCH4, GTPBP4, GZF1, HNRNPA0, HNRNPA3, HNRNPD, HNRNPF, HNRNPH3, HNRNPK, HNRNPL, HNRNPR, HNRNPU, HNRNPUL2, HP1BP3, HSPB1, ILF2, ILF3, IMP4, IVD, KIF1B, KNOP1, KRI1, KRR1, LARP1, LARP7, LBR, LGALS1, LLPH, LMNA, LRRC53, LYAR, MAGEB2, MAGOHB, MAK16, MAP4, MKI67, MND1, MOV10, MRTO4, MYBBP1A, NAT10, NHP2, NIFK, NIP7, NLE1, NMNAT1, NOC3L, NOL10, NOL11, NOL12, NOL6, NOL7, NOP10, NOP16, NOP2, NOP53, NOP56, NOP58, NPM1, NPM3, NSA2, NUCLEOLIN, NUMA1, PABPC4, PABPN1, PAK1IP1, PARP1, PDCD11, PDIA6, PES1, PFN1, PGAM5, PHIP, PLEC, POP1, PPAN, PRPF8, PTBP1, PTPN13, PTPRF, PUM3, PWP1, PWP2, RAB1B, RACGAP1, RACK1, RALY, RAN, RBM12B, RBM14, RBM22, RBM28, RBM34, RBMX, RBMXL1, RCC2, RCL1, REXO4, RIOX1, RPF1, RPF2, RRP1, RRP12, RRP15, RRP1B, RRP9, RRS1, RSL1D1, RTCB, S100A9, SAFB, SAFB2, SDAD1, SERBP1, SERPINE2, SIN3A, SLTM, SNRNP40, SNRNP70, SNRPD1, SNRPD2, SNRPD3, SNRPE, SNRPF, SNU13, SON, SRCAP, SRSF1, SRSF10, SRSF3, SRSF5, SRSF7, SRSF9, SSB, STAU1, STAU2, STRBP, SUMO1, SUPT16H, SURF6, TBL3, TCTN3, TENT4B, TMF1, TNIP2, TOP1, TOP2A, TOP2B, TRA2A, TRA2B, TRIM11, TRIM55, TRIM56, TTF1, USP36, USP42, UTP11, UTP14A, UTP15, UTP18, UTP23, UTP3, UTP4, VIM, WDR12, WDR3, WDR36, WDR43, WDR46, WDR74, WDR75, WRN, XRCC6, YBX1, YBX3, YWHAE, ZCCHC7, ZFR, ZNF22, ZNF280C, ZNF326, ZNF512, ZNF800, ZP2
Column: NIHMS2092639-supplement-5.xlsx-All-Gene_names_1

Paper: PMC12261951
